Paper: PMC6954292
Gene lists read by software from the paper's tables and supplementary files (Rummagene). Names were converted to human gene symbols, whatever the organism studied; row order is not kept.

Column: v1.xml-Table_1-Gene
Genes (14): HSD17B11, HSD17B8, HSD17B3, HSD17B10, HSD17B6, HSD17B13, AKR1C3, HSD17B4, HSD17B1, HSD17B14, HSD17B7, HSD17B12, RDH5, HSD17B2

Column: v1.xml-Table_1-SDR_AKR_Nomenclature
Genes (13): HSD17B6, HSD17B11, HSD17B3, HSD17B8, HSD17B1, HSD17B10, HSD17B14, HSD17B12, HSD17B13, HSD17B7, HSD17B2, AKR1C3, HSD17B4
